Paper: PMC8188185 (part 1 of 4)
Source: Rummagene, which extracts columns of genes from supplementary tables. Genes are given as human symbols even where the study used another organism, and not in the table's order.

Column: ADVS-8-2003897-s003.xlsx-Table_S2-Supplementary_Table_2_Sample-specific_genes_by_performing_differential_gene_expression_analysis
Caption: performing differential gene expression analysis to identify the identity of each cell cluster (Table **S2**)  Supplemental Table 2  Click here for additional data file
Genes (342): TM4SF5, NDUFS2, CYC1, GAMT, MRPL58, RPS10, U2AF1, GCSH, RPL27, EIF3L, AMFR, SPOCK2, APH1A, SNRPG, BEX1, SAR1A, CD320, ISOC2, MRPL52, ATP5F1E, CTNNAL1, NDUFB1, LSM7, ECH1, RPL17, WTAP, FBL, ATP5F1D, EXOSC4, PSMD4, GTPBP4, STMN1, HMGN3, UQCC5, RAD21, NME4, PRDX2, LARS1, CCT3, TM4SF1, NOSIP, CENPM, FKBP1A, RPL3, SRP14, MRPL23, PPP1CB, ST13, ETV5, ADISSP, POLR2K, OAT, EIF3E, DDT, MLF2, HEBP1, ZNF706, TMED4, RRBP1, TAF9, RPS27, POLR3GL, HSPD1, PPP3CA, UBE2L3, SUB1, H3-3B, PFDN2, B4GALT3, CD99, TIMM8B, PSMB5, CKS2, ATAD2, SPAG7, MRPL51, EIF1AY, ATP5PD, PTPRS, TSHZ2, CDC42, RPS19, THAP5, RPS14, PTTG1, MKKS, RBM8A, TOMM22, FCGRT, CAPZA2, NOP53, SERPINF1, RANBP1, NDUFA6, SORD, MRPS7, NDUFS6, A2M, ATP5MG, MRPL41, EIF4A1, RPS21, MYDGF, WDR43, SINHCAF, HMGB3, CCDC167, TFAM, UTP23, C22orf39, ENSA, MRPL27, HSPA4, CENPW, MRPL22, MRPL36, SSR3, SNRPD1, SRSF2, RPL13A, IGFBP5, GOLIM4, APOB, RPL22L1, HNF4A, HELLS, APOE, TFPI, RREB1, DTYMK, PSMB6, WDR72, NDUFAF2, TTR, ETFB, TPM1, NT5C, BEX3, TIMM13, MIMS2, SMIM26, RPL32, RPS27A, STRAP, PRMT1, UBE2C, HNRNPDL, NPM1, COL2A1, NOP56, SFXN1, HNRNPAB, GPBP1, ADNP, ANP32E, ATP5MC1, MRPS12, BIRC5, UQCR10, C1QBP, BCL2L12, NUCLEOLIN, NPM3, RPL5, POLR3K, ATP1B1, TMEM160, MRPS21, RPL29, CTNNB1, RRM2, RPS26, SLC12A2, TIMCC, RPL36, GP2, LRRC75A, TP53, CPS1, TOMM5, HSPE1, CNOT9, SET, SRSF6, APOA2, SUMO2, ADAM17, RPL39L, RPL37, CBX6, RPS24, HNRNPH1, GSTT1, PLA2G2A, COX6B1, IGF2, RPS5, UQCC3, NDUFS4, HNRNPA1, ATP5PF, RPL21, HMGB1, COX5A, TMEM256, SRSF7, PFN1, RPS7, AFMID, PCBD1, UBE2I, UFC1, PHPT1, SNRPD3, H4C3, ATP5MK, CDC42SE1, C1orf56, SUMF2, RPL7, UBE2V2, AMBP, RPL10A, MIF, ATP5PO, KPNB1, ALB, FOXP1, EIF5A, RPL4, SRA1, EMC6, RPS3A, NOP16, MDM4, PSMB4, NUP155, CKB, TSPYL1, CHCHD10, UQCRFS1, TBCA, RPS6, EIF3H, RPS16, PABPC1, PHB1, HMGB2, ADI1, NME1, MRPS26, AURKA, SNU13, RPL26, PIH1D1, CKS1B, MRPL12, BCAM, PHB2, ATP5MC3, TBCB, VMP1, SELENOW, SNRPB, SEC11A, EEF1D, HIGD2A, FN1, RPL35, PRKDC, HINT1, TOP2A, INSR, NDUFB9, CHD1L, SREK1IP1, NDUFA2, FKBP11, RPL8, RPL23, PEG10, ACOX1, SERPINA1, SKA2, YWHAE, APOA1, COPS9, FGL1, APOC1, H2AZ1, TMA7, RGS10, NAA38, JPT1, PFDN4, PCNA, LIX1L, SEC11C, TMEM230, RPL19, DMKN, NDUFA13, CENPF, MRPL13, RPS28, NDUFC1, TSPAN4, AHCY, SLC7A2, RACK1, TOMM40, C2orf68, ENY2, CALCA, TMEM97, EIF2S3, AP2S1, B4GALT1, NDUFAF6, RPL18, SNRPE, NDUFV3, RPS4Y1, TUBB, ATP5IF1, RPS9, DUT, EIF5AL1, GNL3, PCLAF, SRSF3, SLC25A6, NEDD8, LAPTM4B, RPL14, NHP2, RPL34, NOP10, XBP1, RPS23, BTF3, CALR

Column: ADVS-8-2003897-s003.xlsx-Table_S2-Unnamed_7
Caption: performing differential gene expression analysis to identify the identity of each cell cluster (Table **S2**)  Supplemental Table 2  Click here for additional data file
Genes (290): BAG1, CRIP2, LGALS1, MRPL55, POP7, LMO4, MT1M, CMSS1, SKP2, HPD, PSMG4, FIBP, PSMA7, CAST, GUK1, CLEC2B, KLRC1, TNFAIP2, PTRH1, MRPL54, NENF, S100A1, SURF2, RPS18, RINL, EIF2AK4, IL32, RPL24, NDUFAF3, LAGE3, BCL7C, FAM174C, LRP1, ELOF1, MT1A, MFSD2A, S100A8, FIS1, TYMP, BRI3, CD163L1, ISG15, CKLF, RPL28, PGP, AVPI1, S100A13, UQCRQ, FLAD1, CITED4, UBL5, MCOLN1, RTF1, CLPP, COL6A2, RPS12, HP, RPS11, RBM39, PPP1R35, C19orf53, PHLDA2, TFPI2, BLOC1S1, CRIP1, CAVIN3, RPSA, TOMM7, RPL13, BBLN, GYPC, METRN, RPL37A, ITGA5, PPP1R16A, RBP5, LSM10, ATP6V1F, POLR2J, PARP1, SYNGR2, WFDC2, S100A9, PDCD5, CALD1, RPL36A, DMBT1, CCDC88B, CDKN2A, PYCARD, PIN1, GPX3, IFITM2, ORM2, RPS2, CLEC2L, CAPNS1, OCIAD2, ELOB, SCO2, GNAI2, SSNA1, NME3, EIF3J, JTB, TMEM147, EIF5B, CFAP45, NDUFB10, CSN3, TSR3, DPM3, TMSB10, RPL18A, LAMTOR2, MRPS34, NINJ1, ORM1, SIGIRR, MZT2A, RPSA2, PRDX6, HOOK2, NDUFB2, MTPN, C3, CRACR2B, FBXO2, FAM89B, SAA1, PDK4, ST3GAL5, SAA2, TNS4, MYL6B, CTAG2, C12orf57, PPP1R14B, OAZ1, TAF10, FTH1, HAGHL, MT1G, TUSC2, ARPC5L, PDCD11, CCDC124, MSRB2, RPL12, AAK1, ALKBH7, WDR83OS, TOMM20, THEM4, MICOS13, PLP2, CHI3L1, UBA52, ARL6IP4, CEP164, RPLP1, POLR2J3, CARD19, EIF2S2, FDCSP, ATOX1, CCDC85B, DMAC1, EMP3, NNMT, MIEN1, G0S2, TSPO, RARRES2, GPX4, TMEM205, KIF22, COX14, CISD3, GPX1, PMVK, POLR2I, C1orf122, SOD2, SNCG, SELENOM, SLC27A5, TXN, SMIM41, AKR1B1, MCRIP2, JOSD2, SH3BGRL3, CXCL1, MT1F, MIDN, MESP1, ZNF580, RPL7A, MT1E, IL33, BID, HRAS, TXNL4A, CSAG1, RALBP1, S100A16, GPATCH4, RAB13, AQP3, RHOD, ZNF593, RPL31, SNX10, ANO10, SQSTM1, CALHM6, MT1X, RPLP2, NFIB, SNRPF, FAU, ARPC1B, MT2A, SURF1, METTL26, CLDN2, SMIM29, GAGE2A, GCHFR, RRAS, DEFB1, TMSB4X, TRIR, RPS15, UBE2M, RPL41, NDUFS7, FDX2, CD74, TIMP1, MRPL4, NDUFAF8, AK1, STUB1, CLTB, OAZ3, LTC4S, SOD1, TRMT6, RPLP0, TIMM44, RPL27A, IFITM3, METAP2, GNG11, SNRNP25, RPL10, MCL1, NUCKS1, MUC6, MRPL24, DUSP23, REX1BD, TAGLN2, SEC61B, TESC, LSP1, FERMT1, SLC25A1, RPS4X, NAA10, DDA1, RPS15A, EDF1, UQCRH, COL6A1, SRM, NFIC, POLR2L, C1orf35, NMT1, MZT2B, PTMS, SERF2, IARS2, RPS19BP1, RNF145, NAXE, CNPY2

Column: ADVS-8-2003897-s003.xlsx-Table_S2-Unnamed_14
Caption: performing differential gene expression analysis to identify the identity of each cell cluster (Table **S2**)  Supplemental Table 2  Click here for additional data file
Genes (544): MYBPC1, NUDCD2, CLMB, SMC3, PDXK, PROM2, DYNLT2B, IRF2, FOXJ1, MILR1, RSL24D1, CETN3, SLC25A5, SACK1A, BTF3L4, BAG3, ATP1B3, PPP1CA, SEC14L1, PTMA, HCFC1R1, NBEAL1, LAMTOR4, EMP1, ERO1A, TLCD1, KRT5, HNRNPH3, RPL11, PITX1, MPLKIP, TCEAL4, FADD, P4HA1, PPA1, TSPAN1, RTRAF, VAPA, ATP5PB, UBXN1, MLF1, DNALI1, ALCAM, QPRT, PRDX5, BBX, CDK2AP2, CREG1, TAF7, TMED10, CD36, POLR2H, DHX36, MRPL21, FKBP5, IMMT, BCKDK, LDHB, EIF4G1, YBX3, TNNI2, NSA2, CORO1B, JUP, RAN, ARL4A, MYC, ID3, NDUFC2, CEP57, VMA21, ENDOD1, KRT15, FSCN1, RPL6, RPS6KB2, LAMTOR1, ALOX15B, LGALS3, LETM2, OXLD1, CLINT1, RPL9, H2BC12, NSD3, TLR2, TM2D3, CHURC1, EREG, PDAP1, ADIRF, KRTCAP3, EBP, HNRNPC, CPE, CD9, PLPP2, COMTD1, RHOC, SERBP1, KCNN4, RNF13, SFN, AP2M1, TMEM165, NDUFB5, AZGP1, PEDS1, ECHS1, TP53I3, PTK2, MNAT1, TUT4, SLC33A2, SPCS2, TUBB6, ANP32A, CCDC25, JRKL, IGFBP7, SRP72, MAP3K13, TRAPPC6A, COTL1, DNAJB1, KRT18, TMEM42, PAK1, TMEM40, PADI3, DHCR7, RPL35A, PYURF, BNIP3L, LY6D, OCIAD1, EIF4B, PLA2G12A, H2AC6, SH3GLB1, ANGPTL4, HSD17B8, CFDP1, PRSS23, MRPL10, AKR1C1, SQOR, S100A2, ARL4D, SMARCA5, CTNNBIP1, ALG8, HSP90AB1, PPL, ANKRD22, POLD4, GSTO2, HLA-E, TMOD3, FBXO21, PA2G4, DSG2, NOB1, PSCA, ITGA6, S100A11, BPTF, BLCAP, KRT6A, ASPH, PRNP, APEX1, PPIC, DKK1, NRDC, PERP, IGF2BP2, CCT5, IMPA2, DCXR, ARLN, SULT1B1, GHITM, PSMC5, PSMC1, FABP5, HTRA1, IMPDH2, TINAGL1, PAK2, SRI, AKR1A1, SCPEP1, PKP3, TRIM47, AHNAK, SMS, ERCC1, H2BC5, ARHGAP18, LY6E, ETS2, IFT22, PGAM1, MORF4L1, TTC1, BIK, UPP1, SERPINB5, DPCD, AAMDC, RHCG, EID1, PYGB, MRPL40, SKP1, SNF8, NFKBIA, POLR1D, COMT, TAF1D, GABARAPL2, KRT19, RSRC1, CEBPD, UBC, CAPZB, ATP5F1B, PSME1, IK, TALDO1, SF1, CCT7, CFAP97, STAP2, HPCAL1, GSTO1, TFCP2L1, BLVRA, BZW2, GSPT1, TSC22D3, REEP5, S100P, DDX5, HIF1A, EHF, RDX, HK1, UQCC2, RTF2, PRXL2A, RTN4, SPINT1, KRT16, UBE2E2, BCAS4, STK17A, CINP, MMP28, HMOX2, RTCB, DARS1, SNX6, MAGEA3, ADGRF1, HILPDA, NDUFS8, EIF4A2, LITAF, EIF4A3, HSPB1, PRSS21, TSTD1, VDAC2, H1-2, GLUL, SERINC2, ITGB4, MTURN, ACTG1, NAP1L1, STEAP1, POLR2G, PDCD10, CCL20, MAOA, TMEM126B, CWC15, DNAJB11, ARRDC1, NDUFV1, METTL23, RAB34, RAB38, FGFBP1, NETO2, NUDT21, XRCC5, ANXA1, CXXC5, EGFR, GSTP1, CCNI, LSR, GLRX3, PHF3, DEGS2, SH3YL1, STN1, CASP14, CIB1, PSME2, OLA1, CHMP5, SPIRE1, LMNA, EIF2A, COL7A1, PPFIA1, GIPC1, YY1, PRRG4, RPL15, NIPSNAP1, DCTN2, FGFR3, BET1, BLVRB, ABCE1, MKNK2, EIF3I, C15orf40, UQCRC2, JAK1, UNC93B1, CSTB, PHLDA1, TNFRSF12A, DUSP1, TTC3, CEBPB, EFHD2, SAT1, LDHA, GGCT, ADK, CCT8, ZMAT2, ATP1A1, PSMD7, RPS8, SYT8, TECR, MRFAP1, MSMO1, DSP, TRIM29, SLC16A3, S100A14, RAD50, PSMD2, KRT8, DHRS4L2, ADORA2B, CHORDC1, NUDT8, ARPP19, SDHB, LMTK3, CALM1, NPW, TACSTD2, CTSD, MRPS10, SLC25A4, EMP2, DST, BIRC3, H2AC8, SRD5A3, ALDOA, PIM3, PPA2, FDPS, BDP1, ZNF22, RIPOR2, MGST1, TPD52L1, TUFM, CYP4X1, COPS6, PARL, FXYD3, PSMD11, RCC1, KNOP1, NOL7, AIMP1, ERC2, PRMT2, AHNAK2, NSMCE1, FYTTD1, SCRN2, CD14, ACSL1, CTSC, RPA3, KLK6, PLAT, SLPI, PLIN2, CMTM7, PLLP, RSL1D1, EXOSC7, FAM110A, TAX1BP1, TSKU, CLNS1A, RAB25, APRT, MTHFD2, RNASEH2C, KRT7, CLIP1, POLD2, PKM, NAPRT, LDAF1, AIP, GNB2, PPME1, GSDMD, RFC1, CIMAP3, ZBTB38, UBE2L6, FKBP3, TSPO, CCDC90B, IL18, DNAJA2, FASN, CAPN1, CCND1, IL20RB, GPR87, TMEM134, SRSF9, TMEM126A, HMGA1, ECE2, PHLDA3, S100A6, SPRR1B, LAMB3, TM7SF2, HIKESHI, FDFT1, PIGP, GRPEL1, H2AJ, NOL3, ENO1, MIF4GD, HMG20B, CETN2, TACC2, CHCHD6, CLDN1, GCNT3, SLC25A37, CSTA, GLTP, MUC1, PSMA4, ID1, MFGE8, TMA16, CXCL8, EIF3A, MYEOV, FXYD5, RAC3, UBE2D3, SUDS3, ALDOC, TNNT1, ACOT13, ANXA2, ERG28, EIF4EBP1, RPS3, ZNF511, POLR2E, CAMLG, ALDH1A3, SDHAF3, AKAP9, DSTN, STAMBP, SPTSSA, BKGD, ANAPC15, BAIAP2L1, GMPR2, COA4, MRPS6, SRCAP, STK39, THAP12, BUD31, GTPBP6, CTTN, SPCS3, CSNK1E, ARHGDIB, WASF2, MRPS18B, CD82, REEP3, NDFIP1, SLTM, SF3B6, CDA, WWTR1, MRPL48, PTGES, PGLS, EEF2, UFD1, RSF1, FXR1, DDIT4, ZNF106, RAB6A, TFAP2A, AP3S1, PRDX1, MMAB, LTA4H

Column: ADVS-8-2003897-s003.xlsx-Table_S2-Unnamed_21
Caption: performing differential gene expression analysis to identify the identity of each cell cluster (Table **S2**)  Supplemental Table 2  Click here for additional data file
Genes (410): SSR4, CHMP3, EBPL, ATP5F1C, PKIG, TMEM45B, MORN2, C6orf132, ERH, SPCS1, MAP1LC3B, SUMO1, SSB, ARL11, IFTAP, SMKR1, PDE4C, CYB5A, DBI, CD59, PPCS, PRSS3, NADK, CAPN11, MRPS33, PACRG, CCDC28A, ISCA2, PI3, PARK7, GLO1, CFAP77, DHRS7, TMEM59, SPAG16, COX7B, RAMAC, SDF4, CLN5, COX4I1, TMED2, ZNF487, COMMD6, CHMP2B, CTSA, UBE2K, ARPC4, BRMS1, HLA-C, ITM2B, UCHL3, TMBIM6, MRPL33, ESPN, VPS29, ERP29, METTL27, HSPA5, FAAP20, RNASE12, WDR11, TSPAN11, RER1, EIF1, MOB1A, CLDN4, HSD17B10, ACP1, INTS11, RAB1A, RAB40B, LYZ, CFAP276, TRAF4, SLC25A39, GDI2, UBAC2, VCP, SLC44A4, CCNL2, HSD17B11, CALM2, TMEM91, SELENOS, PIERCE1, SPINT2, CFL1, VAMP8, PLTP, SDHD, CYB5B, AURKAIP1, SCG5, DYNLRB2, BAD, IFI27L2, NPHP1, CIAO2B, SSU72, CAMTA1, CYB561, CFAP144, GOLGA7, PSMG2, TMED3, FKBP2, AGR2, RIDA, TFF2, CLTA, DFFA, ARF4, ROMO1, AGTRAP, CREB3, PLEKHB1, CYSTM1, BRK1, HSP90B1, TSPAN8, CD55, DRAM2, NPC2, PSENEN, LAPTM4A, RARRES1, SVBP, PRSS33, TXNDC12, CYBA, NICOL1, TMEM107, CAPG, KRT81, COA3, COA5, HSD17B2, SRSF5, ACYP1, PPIL6, NUCB2, RPL36AL, MTCH1, CLIC1, TMEM68, MRPL20, RPS13, SLC44A1, UBE2A, RPS25, CYCS, RNASET2, SMIM19, ATP5MF, DYNLT1, CSNK2B, MAGOH, PGRMC1, TFDP1, ERGIC3, BCL2L11, ATP6V0E1, CMPK1, GNAS, OARD1, HPGD, MDK, MARCKSL1, DGUOK, TPD52, PFN2, HLA-A, DYNLRB1, CDH12, ETFA, TSPAN33, GTF3A, CHCHD1, MYL12B, HSD17B12, ITM2C, HIGD1A, MTLN, BANF1, HINT2, ACSS1, CCDC74A, RABAC1, ATP5MJ, UBB, EAPP, OSTC, VCF2, OTUB1, HTATIP2, TM9SF2, BCL2L1, MAP1LC3A, NTMT1, SMIM30, CDH1, NEU1, LAMP1, COX16, DYNC2I2, EFHC1, PSORS1C2, PSMB3, KRT10, CTSH, FABP1, SCOC, SIGMAR1, RALA, DNAJC15, INO80C, PDIA6, MORN5, TXNL1, LRP1, DAD1, PTPRN2, CLDN3, TATDN1, CNFN, SPR, COX6A1, TTC32, TPM2, ATP6V1D, ALG5, TMBIM1, LCN2, TADA3, ATF7IP2, CAPS, UBE2J2, ANXA13, TMEM179B, PPDPF, KIAA2013, STARD10, REG4, GTF2H5, RAMP1, S100A10, PPP1R1B, CDC26, CFAP126, IDI1, PPP1R7, MAD2L2, NMU, GON7, IDH1, CISD2, DPY30, GTF2E2, GGH, PCSK1N, ERLN, RSPH1, AKR1C3, ANAPC16, POMP, ARL1, SPMIP6, ANXA7, PDZD11, MAL2, S100A4, ACTB, AIG1, METTL5, RAB11A, TPPP3, B2M, UQCRB, C19orf33, SLC39A4, C14orf119, C17orf75, CHCHD2, MYL12A, RAB5C, ATRAID, TUBB4B, ZNHIT1, ATP5MGL, LGALS3BP, WDR46, RNASE1, RPL23A, ERGIC1, IFT57, IDH2, VTI1B, AKR1B10, DDOST, TSG101, SPINK4, VDAC3, COQ9, UNC119B, SELENOT, CCDC74B, PRR15L, GLOD4, NT5C3A, VAMP3, PDIA4, HLA-B, YWHAQ, CNPY3, RPS29, TMEM54, ELOC, LRPAP1, SELENOH, ST14, STOML2, HSBP1, HERPUD1, COX8A, AUP1, C12orf75, TFF3, TSPAN3, HEXA, ANXA4, SNRPC, TMEM258, NQO1, EZR, RTN3, PLAAT3, CFAP90, EPCAM, AOPEP, RBCK1, GAS6, LRTOMT, MRPL57, CLDN7, TMEM176B, SPA17, PSMA3, MYCBP, TPT1, MDH1, HNRNPF, ARPC3, CHPF, BCAP31, CFAP95, ANXA5, MANF, RPP25L, BUD23, FAM229B, RPL39, ATP6V0D1, MIA, SMIM22, PRELID3B, RPL22, ARL6IP1, NDUFA1, AAMP, SCP2, KIF9, RCN1, WDR45B, CMC2, CMTM6, CFAP36, MIA2, CA2, MED30, DNAL4, SLC75A1, PLAC8, KLHDC2, PSAP, RUVBL1, H1-0, MEAF6, ATP5ME, FBXO22, EEF1B2, GPX2, SAP18, RBIS, CIMIP1, NUDT2, GNB1, TMEM9, LGALS4, CFAP53, CNDP2, NDUFB3, MRPS16, TFF1, TMEM176A, ATP5F1A, IFI27, CHID1, SRP9, SDCBP2, CD44

Column: ADVS-8-2003897-s003.xlsx-Table_S2-Unnamed_42
Caption: performing differential gene expression analysis to identify the identity of each cell cluster (Table **S2**)  Supplemental Table 2  Click here for additional data file
Genes (296): ATP5MF, DKC1, ATP5MG, AP1M2, NDUFS5, MDH2, FAM133A, SAR1B, TMEM14B, MGST3, SNU13, BOLA3, ATP5F1D, ORMDL1, NTS, LSM2, NDUFV2, CCT4, RTRAF, UQCR11, SLIRP, JPT1, LSM4, UCHL1, MCRIP2, REX1BD, TUBA1B, UGT1A1, MT-CO1, MRPL18, COA6, NDUFAB1, AFM, ECI2, DDX39A, SDHAF3, HSPBP1, TYMS, RTL8C, PSMG1, ATF4, SFPQ, ATP5ME, PSMA2, CISD1, TRIR, TIMP3, PAFAH1B3, SPX, EEF1E1, ATP5F1A, DEF8, MTCH2, ATP2B1, SPP1, PHF5A, TIMM50, ATP5MC2, SELENOM, HNRNPA2B1, NOP53, MPC2, F12, CSKMT, MTLN, DESI1, DDC, PTS, AKR1C2, MRPL42, ELP5, SLC25A33, ATP5MJ, GLRX5, CENPX, RACK1, TGIF1, MAFG, UQCC3, POLR2F, CBR1, NDUFA7, PRPF31, PSMD14, SF3B6, HAX1, UBE2N, ELOB, SUMO3, ISCU, HBA1, SELENOT, CDKN3, TDP2, MT-ND1, PRELID3B, PF4, METTL26, NUDC, ATP5MK, CEP15, TPRKB, MYDGF, PCBP1, EIF5A, MT-ND5, UFD1, ATP5PO, IFT27, YIF1A, STMP1, DYNLL1, SVIP, G6PD, USE1, NSMCE4A, ATP5F1C, MT-ND2, GULP1, CYP4F3, PRR13, MRPL11, GET1, SELENOK, COXFA4, NUDT1, RBX1, CYRIB, TXN2, ATP5IF1, AK6, HMGN1, TUBA1C, PSMA5, TRIM28, GSTM3, UBE2S, ITGB1BP1, CCNQ, MT-CO2, DRAP1, MT-ND3, ITGAE, SNX31, HIKESHI, YBX1, RAB5IF, SELENOF, PSMC4, RAB10, NDUFB8, MT-ATP6, TRMT112, SPRYD7, HGD, MT-ND4L, ATP5PD, TMBIM4, MAGEA6, PALLD, NDUFB7, ELOC, ILF2, CEP20, CACYBP, ATP5F1E, PFDN6, TMEM14A, SELENOP, SELENOW, TIPRL, LSM1, FAAP20, DPH3, CDC20, MAGOH, RAD23A, ACOX2, NPTX2, EIF3K, YWHAH, GADD45GIP1, MIB2, TMEM106C, ACO2, CLPTM1L, MRPL3, SRP19, MRPS18C, SELENOH, MT-CO3, RPL39L, GCLC, TRAPPC2L, TRNP1, IER3IP1, LSM3, POLR3H, SLC51B, NAXE, ALDH3A1, UTP11, HNRNPA0, SNRPA1, RTL8A, PCLAF, TRABD, CALM3, EEF1AKMT4, MMP24OS, CAPZA1, NQO2, NDUFB6, CMC1, PAXX, IMPDH1, CEBPZOS, ATP5PF, RPS17, ASRGL1, MRPL57, CCDC34, LGALS12, AK2, CFAP298, MAGOHB, EIF3D, MT-CYB, MRPS15, IFRD2, ODC1, NBDY, BEST1, COPE, KXD1, LSM5, SMIM30, AP1S1, URI1, MPST, TCP1, DMAC1, EBNA1BP2, PDCD2, PSAT1, ATP5MC3, TIMM17A, SF3B5, PHKG1, SDF2L1, IFT25, PHF14, HBA2, SEM1, RAMAC, NDUFA12, TIMM10, DCUN1D5, MT-ND4, AKIRIN1, RWDD1, POPDC3, GLRX2, GTF3C6, CEBPG, LSM8, SEC22B, SMIM26, SSBP1, COPS9, MYL6, BIN1, PSMD8, NDUFAF8, ATP5F1B, BAX, PSMB2, SRSF10, EI24, RNASEH1, PHGDH, SELENOS, BUD23, CRELD2, ATP5PB, RPL26L1, PLPP5, SMIM10L1, VBP1, MT-ND6, NCBP2, ERG28, ACAT2, CRIPT, ATP5MC1, MRPL34

Column: ADVS-8-2003897-s003.xlsx-Table_S5-Supplementary_Table_5_Scoring_gene_list_of_hepatobiliary_tumor_organoids_by_scRNA-seq
Caption: performing differential gene expression analysis to identify the identity of each cell cluster (Table **S2**)  Supplemental Table 2  Click here for additional data file
Genes (54): TTK, SMC4, HJURP, KIF2C, NDC80, TOP2A, AURKB, CCNB2, GAS2L3, CDCA3, TACC3, HMMR, CBX5, NCAPD2, TMPO, CENPA, DLGAP5, MKI67, LBR, CTCF, CDK1, CKAP2L, UBE2C, HMGB2, CKAP5, ANP32E, TUBB4B, CDC20, NEK2, CENPF, KIF11, KIF20B, ECT2, NUF2, PSRC1, G2E3, JPT1, PIMREG, GTSE1, ANLN, BUB1, CKS1B, RANGAP1, NUSAP1, CKAP2, AURKA, CDCA8, BIRC5, TPX2, CDC25C, CKS2, CENPE, KIF23, CDCA2

Column: ADVS-8-2003897-s003.xlsx-Table_S5-Unnamed_1
Caption: performing differential gene expression analysis to identify the identity of each cell cluster (Table **S2**)  Supplemental Table 2  Click here for additional data file
Genes (43): SLBP, UNG, HELLS, CLSPN, MCM6, UHRF1, MSH2, CASP8AP2, RAD51, GMNN, BLM, CENPU, PRIM1, POLA1, MCM4, EXO1, PCNA, FEN1, RAD51AP1, RPA2, USP1, MCM5, BRIP1, RRM1, RRM2, UBR7, RFC2, GINS2, CCNE2, DTL, CDC6, TYMS, TIPIN, MCM2, ATAD2, NASP, POLD3, WDR76, DSCC1, CDC45, CHAF1B, E2F8, CDCA7

Column: ADVS-8-2003897-s003.xlsx-Table_S5-Unnamed_2
Caption: performing differential gene expression analysis to identify the identity of each cell cluster (Table **S2**)  Supplemental Table 2  Click here for additional data file
Genes (8): TGFBI, MMP2, ITGA5, LAMC2, MMP1, ITGA6, MMP3, VIM

Column: ADVS-8-2003897-s003.xlsx-Table_S5-Unnamed_3
Caption: performing differential gene expression analysis to identify the identity of each cell cluster (Table **S2**)  Supplemental Table 2  Click here for additional data file
Genes (21): SPRR1B, KLK9, KRT17, S100A8, KLK6, KRT16, EPCAM, CLDN4, KLK8, KLK7, KLK5, CLDN1, CLDN7, S100A9, KRT6A, KLK11, KRT75, KRT6C, KRT6B, KLK10, S100A7

Column: ADVS-8-2003897-s003.xlsx-Table_S11-Supplementary_Table_11_Intra-tumor_differential_gene_expression_analysis_in_different_hepatobiliary_tumor_organoids
Caption: performing differential gene expression analysis to identify the identity of each cell cluster (Table **S2**)  Supplemental Table 2  Click here for additional data file
Genes (391): FSCN1, RPA3, ZFP36L1, OST4, CSNK1D, CD14, S100A8, RWDD1, TKT, TCEAL4, RPS28, LOX, FYB1, PSCA, BZW1, MSMO1, TACSTD2, SPCS2, IRS2, ENO1, P4HA1, EIF2S2, SRSF3, KRT6A, TPI1, KRT18, NAMPT, PNRC1, FKBP3, YBEY, S100A9, LRRFIP1, NEU1, PIM3, ATP5MJ, SLC2A1, TECR, AKR7A2, BIRC5, SOD2, MB, PRDX1, TMEM165, HLA-B, PPP1CC, CTSD, ZBTB16, TFCP2L1, S100A14, ZC3H15, S100A4, ZNF581, ITM2B, CIB1, HLA-A, DDOST, IGBP1, ABCF1, S100A2, MT1X, ERG28, SNRPD1, C11orf24, CLDN3, UBTD1, UPP1, TIMP1, EPCAM, POLR1D, RDX, SLCO4A1, RAB10, BSG, SPTSSA, DEFB1, MMAB, CP, SQLE, EHF, SERINC2, SNRNP27, VPS29, SCD, LGALS1, ZMYND8, MVK, MT2A, KRT5, EREG, DARS1, ID1, CD9, FOS, CCDC25, CHORDC1, STK39, S100A16, CTTN, RPL31, MGST1, AGR2, CALCOCO2, NDUFB9, ALCAM, CTSC, PFDN4, GPRC5A, C1orf56, CFL1, KRT8, ANGPTL4, TMED10, SERF2, SUMF2, QSOX1, IL20RB, NME1, CD46, LMTK3, UBC, CWC15, TMEM123, TXNIP, PSAP, YBX3, COX17, WFDC2, SET, ANXA2, FDPS, DHRS3, SREK1IP1, G0S2, UGP2, TAX1BP1, ATP1B1, SIAH2, COX20, LSM5, AKR1B10, INHBA, TNIP1, HNRNPDL, PGAM1, MAOA, CMSS1, BNIP3L, ADM, MYBPC1, PTGES, H2AC8, GLUL, SH3GL1, SRCAP, RPS27L, CITED2, ESF1, LRP1, GPI, C4orf36, FTH1, P4HB, EIF4A2, HMGA1, WDR54, LDHA, IDH3G, CMTM6, KLK6, ALKBH7, PRSS23, ARL4C, PITX1, BTG1, ATP6V0B, SMAP1, TPRKB, METRN, EBP, AKR1C3, CDKN2A, LPIN2, PDXK, EIF1, GADD45A, INSIG2, ITGA6, IER3, DHCR7, CASP14, SRSF7, NPC2, TUBA1B, APOBEC3C, ALDOA, GCNT3, IFT25, SLPI, MFF, NDRG1, UQCRB, GADD45B, ERRFI1, GSN, PGK1, PERP, DPCD, PHLDA1, CRIP2, MYL12A, CAV1, BOLA3, RPL21, RTF1, IFI27L2, PEG10, TTC1, BHLHE40, CKS1B, HSPB1, SLC16A3, SAA1, PLIN2, ZNF277, ACTG1, CA9, FAM162A, SNRPE, MLF1, SDC1, CD99, TSC22D1, PPP1R14B, RAN, SYF2, SH3BGRL3, FABP5, WASF2, B4GALT1, DNAJC8, TRIM29, ITGB4, CENPH, MVD, KRT81, FDFT1, ETS2, TSC22D3, FAM13A, NDUFA1, BRI3, HILPDA, AGFG1, CYBA, GNAI2, LY6D, AKR1C2, SPAG4, VEGFA, QPRT, HLA-C, DUSP1, IAH1, KRT19, SAT1, ATP1A1, RND3, SNRPF, SERPINA1, PTMS, LAMP2, ZKSCAN1, RAI14, RABAC1, HSP90B1, ATP1B3, KISS1R, CDC20, PPP1CB, FRA10AC1, TMSB4X, UBE2S, SLC25A37, FTL, HSP90AB1, RPS27, HPCAL1, PIN4, H1-2, SPINT1, TRMT10C, DKK1, TM4SF1, NDUFC2, PPIL3, RPL41, RSF1, RTN4, FXYD3, KRT15, TPD52, HMGB1, CCND1, CSTB, EMP3, PSMA4, ERO1A, LSM3, CTNNB1, SRD5A3, TMEM59, KNOP1, OSER1, CETN2, SH3GLB1, NUPR1, EIF3J, TOP1, P2RX4, CMAS, YBX1, SCPEP1, PKP2, EIF5, CNN3, NDUFAF2, CBX5, SQSTM1, CDKN3, SAMSN1, FBXO32, AIP, STMN1, HMGB2, RAD21, CENPW, LMAN1, CEBPD, SNRPB, AKR1C1, PTPN2, ZCCHC17, EGLN3, SPRR1B, SCNN1A, PTTG1, CCNB1, NOPCHAP1, SNRPD2, MT1E, ATF4, PCBP2, MKNK2, SRRM1, ARLN, GOLGB1, MYC, TSPAN1, CD59, H2BC5, EHD2, SERINC3, TSLIG1, GAPDH, TINAGL1, MRPS6, FLOT1, MRPL47, SLC75A1, EIF2A, EIF4EBP1, PEPD, ALDOC, G6PD, IGFBP4, HNRNPA2B1, ELF3, HNRNPH1, IGFBP3, CCL20, GSR, DENR, RPS2, CORO1B, LCN2, AZGP1, SLCO1B3, CSTA, ALDH1A3, C3, TAF1D
